Paper: PMC9957358
Source: Rummagene, which extracts columns of genes from supplementary tables. Genes are given as human symbols even where the study used another organism, and not in the table's order.

Column: genes-14-00345.nxml--Gene
Caption: A3, Figure S2. The 10 most significant genes for each sex are included in **Table 5**  Top 10 most significant sex-specific AR co-expressed genes in tumorsHGNC:7132HGNC:17664HGNC:10256HGNC:13664HGNC:1541HGNC:372HGNC:6309HGNC:13995HGNC:16259HGNC:14983HGNC:11086HGNC:6144HGNC:22950HGNC:23356HGNC:16207HGNC:20342HGNC:6021HGNC:8747HGNC:6821HGNC:29357
Genes (20): MARCHF8, PRDM10, CBL, PALM2AKAP2, ROR1, KMT2A, PCSK5, ZDHHC15, KERA, MAN1A1, MACF1, NECTIN3, RALGAPA2, SLIT2, IL6ST, PREX2, ITGA8, MAML2, ASXL3, ZFP91

Column: genes-14-00345.nxml--HGNC_ID
Genes (19): MACF1, ZDHHC15, ROR1, CBL, MAML2, MAN1A1, IL6ST, KERA, PRDM10, ASXL3, RALGAPA2, KMT2A, NECTIN3, PREX2, SLIT2, MARCHF8, ZFP91, ITGA8, PCSK5
